Paper: PMC7385011
Source: Rummagene, which extracts columns of genes from supplementary tables. Genes are given as human symbols even where the study used another organism, and not in the table's order.

Column: 894_2019_Article_4133.nxml--Unnamed_0; 894_2019_Article_4133.nxml--Ligand
Caption: insights into the architecture and composition of putative active sites (Figs. 5, 6, and **7**)  Docking calculations to assess contribution of ligand interacting amino acids in full length class C enzyme after 40.1 ns MD-runC21G. hirsutumO. sativaS. lycopersicumC22C23C31C32C33C41C42C43C5C6C7C8
Genes (9): POLR3G CDK5RAP1 C6 C5 NUCLEOLIN CD82 CKLF C7 TBL1XR1
